Paper: PMC11889456
Gene lists read by software from the paper's tables and supplementary files (Rummagene). Names were converted to human gene symbols, whatever the organism studied; row order is not kept.

Column: hoaf008.nxml-Table_4-Unnamed_0
Genes (24): TSC2, HOXB13, BRIP1, FANCM, SMAD4, BRCA2, TSC1, ATM, NF1, LZTR1, BARD1, CHEK2, MSH2, WT1, SPRED1, RAD51C, PALB2, BRCA1, PHOX2B, MLH1, EGFR, MSH6, TP53, TP63
